Paper: PMC7992425
Source: Rummagene, which extracts columns of genes from supplementary tables. Genes are given as human symbols even where the study used another organism, and not in the table's order.

Column: DataSheet_1.xlsx-Supplementary_Data_Set_1-Unnamed_8; DataSheet_1.xlsx-Supplementary_Data_Set_1-Unnamed_32
Caption: The original contributions presented in the study are included in the article/**Supplementary Material**  Click here for additional data file
Genes (326): ACTB, ALK, ANKRD11, APC, AR, ARAF, ARID1A, ARID2, ASXL1, ATM, ATR, ATRX, AURKA, AXIN1, B2M, BARD1, BCL10, BCL11B, BCL2, BCL2L2, BCL6, BCL7A, BCOR, BCORL1, BCR, BIRC3, BLM, BRAF, BRCA2, BRD4, BRIP1, BTG1, BTG2, BTK, CAD, CARD11, CBFB, CBL, CCND2, CCND3, CCNE1, CCT6B, CD22, CD274, CD28, CD36, CD58, CD70, CD79A, CD79B, CDC50A, CDH1, CDK12, CDKN1B, CDKN2A, CEBPA, CHD2, CHEK1, CHEK2, CIC, CIITA, CILK1, CPS1, CREBBP, CRKL, CSF1R, CTCF, CTNNA1, CTNNB1, CUX1, CXCR4, DAXX, DDR2, DDX3X, DNM2, DNMT3A, DOT1L, DTX1, DUSP2, EBF1, ECT2L, EED, EGFR, ELP2, EP300, EPHA3, EPHA5, EPHA7, EPHB1, ERBB2, ERBB4, ESR1, ETS1, ETV1, ETV4, ETV5, ETV6, EWSR1, EXOSC6, EZH2, FANCA, FANCD2, FANCE, FANCL, FAS, FBXO11, FBXO31, FBXW7, FGF14, FGF23, FGF3, FGF4, FGF6, FGFR1, FGFR2, FGFR3, FGFR4, FHIT, FLCN, FLT1, FLT3, FLT4, FLYWCH1, FOXO1, FOXO3, FOXP1, FRS2, GADD45B, GATA1, GATA2, GNA13, GNAQ, GNAS, GRIN2A, GTSE1, H1-2, H1-3, H1-4, H2AC11, H2AC16, H2AC17, H2AC6, H2BC11, H2BC12, H3C2, HDAC1, HDAC4, HDAC7, HGF, HNF1A, HRAS, HSP90AA1, ID3, IDH1, IKBKE, IKZF1, IKZF3, IL20RA, IL7R, INHBA, INPP4B, INPP5D, IRF4, IRF8, IRS2, JAK1, JAK2, JAK3, JARID2, JUN, KAT6A, KDM2B, KDM4C, KDM5A, KDM5C, KDM6A, KDR, KIT, KLHL6, KRAS, LILRB1, LRP1B, LRRK2, MAF, MAGED1, MALT1, MAP2K1, MAP3K1, MAP3K6, MCL1, MDM2, MDM4, MEF2B, MEF2C, MEN1, MET, MIB1, MITF, MKI67, MLH1, MSH2, MSH3, MSH6, MTOR, MUC2, MUTYH, MYC, MYCN, MYD88, MYO18A, NCOR2, NCSTN, NF1, NF2, NFE2L2, NFKBIA, NKX2-1, NOD1, NOTCH1, NOTCH2, NPM1, NRAS, NSD2, NTRK1, NTRK2, NTRK3, NUP93, NUP98, PAK3, PASK, PAX5, PBRM1, PC, PCBP1, PCLO, PDCD1, PDCD11, PDGFRA, PDGFRB, PIK3CA, PIK3CG, PIK3R1, PIM1, PLCG1, PLCG2, POT1, POU2F2, PRDM1, PRKDC, PTCH1, PTEN, PTPN11, PTPN2, PTPN6, PTPRO, RAD50, RAD51, RAF1, RARA, RB1, RELN, RHOA, RHOT2, RICTOR, ROS1, RPTOR, RUNX1, S1PR2, SDHA, SDHD, SETBP1, SETD2, SF3B1, SGK1, SMAD2, SMAD4, SMARCA4, SMC1A, SMC3, SMO, SOCS1, SOCS2, SOCS3, SOX10, SPEN, SPOP, SRSF2, STAG2, STAT1, STAT3, STAT4, STAT6, SUZ12, TAF1, TBL1XR1, TCL1A, TET2, TET3, TGFBR2, TLL2, TMPRSS2, TNFAIP3, TNFRSF11A, TNFRSF14, TNFRSF17, TP53, TP63, TSC1, TSC2, TSHR, TUSC3, TYK2, U2AF2, VAV1, VHL, WDR90, WIF1, WT1, WWOX, XPO1, YY1AP1, ZMYM3, ZNF217, ZNF24, ZNF703, ZRSR2

Column: DataSheet_1.xlsx-Supplementary_Data_Set_1-Unnamed_23
Caption: The original contributions presented in the study are included in the article/**Supplementary Material**  Click here for additional data file
Genes (322): ACTB, ALK, ANKRD11, APC, AR, ARAF, ARID1A, ARID2, ASXL1, ATM, ATR, ATRX, AURKA, AXIN1, B2M, BARD1, BCL10, BCL11B, BCL2, BCL2L2, BCL6, BCL7A, BCOR, BCORL1, BCR, BIRC3, BLM, BRAF, BRCA2, BRD4, BRIP1, BTG1, BTG2, BTK, CAD, CARD11, CBFB, CBL, CCND2, CCND3, CCNE1, CCT6B, CD22, CD274, CD28, CD36, CD58, CD70, CD79A, CD79B, CDC50A, CDH1, CDK12, CDKN1B, CDKN2A, CEBPA, CHD2, CHEK1, CHEK2, CIC, CIITA, CILK1, CPS1, CREBBP, CRKL, CSF1R, CTCF, CTNNA1, CTNNB1, CUX1, CXCR4, DAXX, DDR2, DDX3X, DNM2, DNMT3A, DOT1L, DTX1, DUSP2, EBF1, ECT2L, EED, EGFR, ELP2, EP300, EPHA3, EPHA5, EPHA7, EPHB1, ERBB2, ERBB4, ESR1, ETS1, ETV1, ETV4, ETV5, ETV6, EWSR1, EXOSC6, EZH2, FANCA, FANCD2, FANCE, FANCL, FAS, FBXO11, FBXO31, FBXW7, FGF14, FGF23, FGF3, FGF4, FGF6, FGFR1, FGFR2, FGFR3, FGFR4, FHIT, FLCN, FLT1, FLT3, FLT4, FLYWCH1, FOXO1, FOXO3, FOXP1, FRS2, GADD45B, GATA1, GATA2, GNA13, GNAQ, GNAS, GRIN2A, GTSE1, H1-2, H1-3, H1-4, H2AC11, H2AC6, H2BC11, H2BC12, H2BC4, HDAC1, HDAC4, HDAC7, HGF, HNF1A, HRAS, HSP90AA1, ID3, IDH1, IKZF1, IKZF3, IL20RA, IL7R, INHBA, INPP4B, INPP5D, IRF4, IRF8, IRS2, JAK1, JAK2, JAK3, JARID2, JUN, KAT6A, KDM2B, KDM4C, KDM5A, KDM5C, KDM6A, KDR, KIT, KLHL6, KRAS, LILRB1, LRP1B, LRRK2, MAF, MAGED1, MALT1, MAP2K1, MAP3K1, MAP3K6, MCL1, MDM2, MDM4, MEF2C, MEN1, MET, MIB1, MITF, MKI67, MLH1, MSH2, MSH3, MSH6, MTOR, MUC2, MUTYH, MYC, MYCN, MYD88, MYO18A, NCOR2, NCSTN, NF1, NF2, NFE2L2, NFKBIA, NKX2-1, NOD1, NOTCH1, NOTCH2, NPM1, NRAS, NSD2, NTRK1, NTRK2, NTRK3, NUP93, NUP98, PAK3, PASK, PAX5, PBRM1, PC, PCBP1, PCLO, PDCD1, PDCD11, PDGFRA, PDGFRB, PIK3CA, PIK3CG, PIK3R1, PIM1, PLCG1, PLCG2, POT1, POU2F2, PRDM1, PRKDC, PTCH1, PTEN, PTPN11, PTPN2, PTPN6, PTPRO, RAD50, RAD51, RAF1, RARA, RB1, RELN, RHOA, RHOT2, RICTOR, ROS1, RPTOR, RUNX1, S1PR2, SDHA, SDHD, SETBP1, SETD2, SF3B1, SGK1, SMAD2, SMAD4, SMARCA4, SMC1A, SMC3, SMO, SOCS1, SOCS2, SOCS3, SOX10, SPEN, SPOP, SRSF2, STAG2, STAT1, STAT3, STAT4, STAT6, SUZ12, TAF1, TBL1XR1, TCL1A, TET2, TET3, TGFBR2, TLL2, TMPRSS2, TNFAIP3, TNFRSF11A, TNFRSF14, TNFRSF17, TP53, TP63, TSC1, TSC2, TSHR, TUSC3, TYK2, U2AF2, VAV1, VHL, WDR90, WIF1, WT1, WWOX, XPO1, YY1AP1, ZMYM3, ZNF217, ZNF24, ZNF703, ZRSR2

Column: DataSheet_1.xlsx-Supplementary_Data_Set_2-Unnamed_2
Caption: The original contributions presented in the study are included in the article/**Supplementary Material**  Click here for additional data file
Genes (57): AKT2, B2M, BCL10, BCL2, CCND3, CD274, CD58, CD70, CDK6, CDKN2A, CDKN2B, CDKN2C, CIC, CIITA, CKS1B, CRKL, CUX1, EPHA5, EPHA7, FGFR2, FLT4, GID4, GNA12, GRIN2A, H3C2, IKBKE, JAK2, KAT6A, KDM4C, LRP1B, MALT1, MCL1, MIB1, MKI67, MLH1, MYC, MYCL, MYD88, NFE2L2, PDCD1LG2, PIK3CG, PTEN, RAF1, RELN, SETBP1, SMAD2, SMAD4, SOCS1, TET3, TNFAIP3, TNFRSF11A, TNFRSF17, TP53, TP63, VAV1, XPO1, ZNF24

Column: DataSheet_1.xlsx-Supplementary_Data_Set_3-Unnamed_7
Caption: The original contributions presented in the study are included in the article/**Supplementary Material**  Click here for additional data file
Genes (32): BCL2, BCL6, BTG2, CD79A, CDKN2A, CREBBP, DTX1, DUSP2, EBF1, EHBP1, FBXO11, FGFR1, H1-2, H1-3, IRF4, JAK2, MSH3, MYC, NF1, NOTCH2, NSD2, OTOF, PDCD1LG2, PIM1, PRDM1, PRKAR2B, SOCS1, TBL1XR1, TCF3, TNFAIP3, TSC1, WWOX

Column: DataSheet_1.xlsx-Supplementary_Data_Set_3-Unnamed_8
Caption: The original contributions presented in the study are included in the article/**Supplementary Material**  Click here for additional data file
Genes (32): BCL7A, BTG2, CD274, CD79A, CDKN2A, CIC, CREBBP, CSF3R, DTX1, DUSP2, FBXO11, FBXO31, GNAS, H1-2, H1-3, IGH, IKZF1, INSL4, ITPKB, MITF, MLANA, MS4A1, MSH3, NF1, NSD2, PIM1, PRDM1, PRKDC, SOCS1, TCF3, TNFAIP3, TSC1

Column: Table_1.xlsx-Table_S4-Supplementary_Table_4_Genes_and_pathways_affected_by_genetic_alteration_in_rrDLBCL_according_to_COO; Table_1.xlsx-Table_S7-Supplementary_Table_7_Comparison_of_mutational_frequency_of_genes_and_pathways_in_pretreatment_tumor_samples
Caption: the overall accuracy of the adjusted model was 0.75 compared with the original classification (**Supplementary Table 1**)  Click here for additional data file
Genes (423): ABL1, ACTB, ADGRA2, AKT1, AKT2, AKT3, ALK, AMER1, ANKRD11, APC, APH1A, AR, ARAF, ARFRP1, ARHGAP26, ARID1A, ARID2, ASXL1, ATM, ATR, ATRX, AURKA, AURKB, AXIN1, AXL, B2M, BAP1, BARD1, BCL10, BCL11B, BCL2, BCL2L2, BCL6, BCL7A, BCOR, BCORL1, BCR, BIRC3, BLM, BRAF, BRCA1, BRCA2, BRD4, BRIP1, BRSK1, BTG1, BTG2, BTK, BTLA, CAD, CARD11, CBFB, CBL, CCN6, CCND1, CCND2, CCND3, CCNE1, CCT6B, CD22, CD274, CD28, CD36, CD58, CD70, CD79A, CD79B, CDC50A, CDC73, CDH1, CDK12, CDK4, CDK6, CDK8, CDKN1B, CDKN2A, CDKN2B, CDKN2C, CEBPA, CHD2, CHEK1, CHEK2, CIC, CIITA, CILK1, CKS1B, CPS1, CREBBP, CRKL, CRLF2, CSF1R, CSF3R, CTCF, CTNNA1, CTNNB1, CUX1, CXCR4, DAXX, DDR2, DDX3X, DNM2, DNMT3A, DOT1L, DTX1, DUSP2, DUSP9, EBF1, ECT2L, EED, EGFR, ELP2, EP300, EPHA3, EPHA5, EPHA7, EPHB1, EPOR, ERBB2, ERBB3, ERBB4, ERG, ESR1, ETS1, ETV1, ETV4, ETV5, ETV6, EWSR1, EXOSC6, EZH2, FAF1, FANCA, FANCC, FANCD2, FANCE, FANCF, FANCG, FANCL, FAS, FBXO11, FBXO31, FBXW7, FGF10, FGF14, FGF19, FGF23, FGF3, FGF4, FGF6, FGFR1, FGFR2, FGFR3, FGFR4, FHIT, FLCN, FLT1, FLT3, FLT4, FLYWCH1, FOXL2, FOXO1, FOXO3, FOXP1, FRS2, FYN, GADD45B, GATA1, GATA2, GATA3, GID4, GNA11, GNA12, GNA13, GNAQ, GNAS, GRIN2A, GSK3B, GTSE1, H1-2, H1-3, H1-4, H2AC11, H2AC16, H2AC17, H2AC6, H2BC11, H2BC12, H2BC17, H3C2, HDAC1, HDAC4, HDAC7, HGF, HNF1A, HRAS, HSP90AA1, ID3, IDH1, IDH2, IGF1R, IKBKE, IKZF1, IKZF2, IKZF3, IL20RA, IL7R, INHBA, INPP4B, INPP5D, IRF1, IRF4, IRF8, IRS2, JAK1, JAK2, JAK3, JARID2, JUN, KAT6A, KDM2B, KDM4C, KDM5A, KDM5C, KDM6A, KDR, KEAP1, KIT, KLHL6, KRAS, LEF1, LILRB1, LRP1B, LRRK2, MAF, MAFB, MAGED1, MALT1, MAP2K1, MAP2K2, MAP2K4, MAP3K1, MAP3K14, MAP3K6, MAP3K7, MAPK1, MCL1, MDM2, MDM4, MED12, MEF2B, MEF2C, MEN1, MET, MIB1, MITF, MKI67, MLH1, MPL, MRE11, MSH2, MSH3, MSH6, MTOR, MUC2, MUTYH, MYC, MYCL, MYCN, MYD88, MYO18A, NCOR2, NCSTN, NF1, NF2, NFE2L2, NFKBIA, NKX2-1, NOD1, NOTCH1, NOTCH2, NPM1, NRAS, NSD2, NT5C2, NTRK1, NTRK2, NTRK3, NUP93, NUP98, P2RY8, PAG1, PAK3, PALB2, PASK, PAX5, PBRM1, PC, PCBP1, PCLO, PDCD1, PDCD11, PDCD1LG2, PDGFRA, PDGFRB, PDK1, PHF6, PIK3CA, PIK3CG, PIK3R1, PIK3R2, PIM1, PLCG1, PLCG2, POT1, POU2F2, PPP2R1A, PRDM1, PRKAR1A, PRKDC, PRSS8, PTCH1, PTEN, PTPN11, PTPN2, PTPN6, PTPRO, RAD21, RAD50, RAD51, RAF1, RARA, RASGEF1A, RB1, RELN, RET, RHOA, RHOT2, RICTOR, RNF43, ROS1, RPTOR, RUNX1, S1PR2, SDHA, SDHB, SDHC, SDHD, SERP2, SETBP1, SETD2, SF3B1, SGK1, SMAD2, SMAD4, SMARCA1, SMARCA4, SMARCAL1, SMARCB1, SMARCD1, SMC1A, SMC3, SMO, SOCS1, SOCS2, SOCS3, SOX10, SOX2, SPEN, SPOP, SRC, SRSF2, STAG2, STAT1, STAT2, STAT3, STAT4, STAT5A, STAT5B, STAT6, STK11, SUFU, SUZ12, TAF1, TBL1XR1, TCF3, TCL1A, TENT5C, TET2, TET3, TGFBR2, TLL2, TMPRSS2, TNFAIP3, TNFRSF11A, TNFRSF14, TNFRSF17, TOP1, TP53, TP63, TRAF2, TRAF3, TRAF5, TSC1, TSC2, TSHR, TUSC3, TYK2, U2AF1, U2AF2, VAV1, VHL, WDR90, WIF1, WT1, WWOX, XBP1, XPO1, YY1AP1, ZMYM3, ZNF217, ZNF24, ZNF703, ZRSR2

Column: Table_1.xlsx-Table_S5-Supplementary_Table_5_Mutation_type_of_rrDLBCL
Caption: the overall accuracy of the adjusted model was 0.75 compared with the original classification (**Supplementary Table 1**)  Click here for additional data file
Genes (314): ACTB, AKT2, ALK, ANKRD11, APC, AR, ARAF, ARID1A, ARID2, ASXL1, ATM, ATR, ATRX, AURKA, AXIN1, B2M, BARD1, BCL10, BCL2, BCL2L2, BCL6, BCL7A, BCOR, BCORL1, BCR, BIRC3, BLM, BRAF, BRCA2, BRD4, BRIP1, BTG1, BTG2, BTK, CAD, CARD11, CBFB, CBL, CCND2, CCND3, CCNE1, CCT6B, CD22, CD274, CD28, CD58, CD70, CD79A, CD79B, CDC50A, CDH1, CDK12, CDK6, CDKN1B, CDKN2A, CDKN2B, CDKN2C, CHD2, CHEK2, CIC, CIITA, CKS1B, CPS1, CREBBP, CRKL, CSF3R, CTCF, CTNNB1, CUX1, CXCR4, DAXX, DDR2, DDX3X, DNMT3A, DOT1L, DTX1, DUSP2, EBF1, ECT2L, EED, EGFR, EHBP1, ELP2, EP300, EPHA3, EPHA5, EPHA7, EPHB1, ERBB2, ERBB4, ESR1, ETS1, ETV1, ETV4, ETV5, ETV6, EWSR1, EZH2, FANCA, FANCD2, FANCE, FANCL, FAS, FBXO11, FBXO31, FBXW7, FGF14, FGF4, FGF6, FGFR1, FGFR2, FGFR3, FGFR4, FHIT, FLCN, FLT1, FLT3, FLT4, FLYWCH1, FOXO1, FOXO3, FOXP1, GATA1, GATA2, GID4, GNA12, GNA13, GNAQ, GNAS, GRIN2A, GTSE1, H1-2, H1-3, H1-4, H2AC11, H2AC16, H2AC17, H2AC6, H2BC11, H2BC12, H3C2, HDAC1, HDAC7, HGF, HRAS, HSP90AA1, ID3, IGH, IKBKE, IKZF1, IKZF3, IL20RA, INHBA, INPP4B, INPP5D, INSL4, IRF4, IRF8, IRS2, ITPKB, JAK2, JAK3, JARID2, JUN, KAT6A, KDM2B, KDM4C, KDM5A, KDM5C, KDM6A, KDR, KIT, KLHL6, KRAS, LILRB1, LRP1B, LRRK2, MAF, MAGED1, MALT1, MAP2K1, MAP3K6, MCL1, MDM2, MDM4, MEF2B, MET, MIB1, MITF, MKI67, MLANA, MLH1, MSH2, MSH3, MSH6, MTOR, MUC2, MUTYH, MYC, MYCL, MYCN, MYD88, MYO18A, NCOR2, NCSTN, NF1, NF2, NFE2L2, NFKBIA, NKX2-1, NOD1, NOTCH1, NOTCH2, NPM1, NSD2, NTRK1, NTRK2, NTRK3, NUP98, OTOF, PAK3, PASK, PAX5, PBRM1, PC, PCBP1, PCLO, PDCD1, PDCD11, PDCD1LG2, PDGFRA, PDGFRB, PIK3CA, PIK3CG, PIK3R1, PIM1, PLCG1, PLCG2, POT1, POU2F2, PRDM1, PRKAR2B, PRKDC, PTCH1, PTEN, PTPN11, PTPN6, PTPRO, RAD50, RAD51, RARA, RB1, RELN, RHOT2, RICTOR, ROS1, RPTOR, RUNX1, SDHA, SDHD, SETBP1, SETD2, SF3B1, SGK1, SMAD2, SMAD4, SMARCA4, SMC1A, SMC3, SMO, SOCS1, SOCS2, SOCS3, SOX10, SPEN, SPOP, SRSF2, STAG2, STAT1, STAT3, STAT4, STAT6, TAF1, TBL1XR1, TCF3, TET2, TET3, TGFBR2, TLL2, TMPRSS2, TNFAIP3, TNFRSF11A, TNFRSF14, TNFRSF17, TP53, TP63, TSC1, TSC2, TSHR, TUSC3, TYK2, U2AF2, VAV1, VHL, WDR90, WIF1, WT1, WWOX, XPO1, YY1AP1, ZMYM3, ZNF217, ZNF703, ZRSR2

Column: Table_1.xlsx-Table_S6-Supplementary_Table_6_Analysis_of_somatic_hypermutation
Caption: the overall accuracy of the adjusted model was 0.75 compared with the original classification (**Supplementary Table 1**)  Click here for additional data file
Genes (32): ACTB, B2M, BCL2, BCL7A, BCR, BTG1, BTG2, CXCR4, DTX1, DUSP2, EBF1, ETV6, FOXO1, H1-2, H1-3, H1-4, H2AC17, H2AC6, H2BC17, ID3, IRF4, KLHL6, MCL1, MYC, PAX5, PCBP1, PIM1, PTPN6, SOCS1, SOCS3, TCL1A, ZNF217

Column: Table_1.xlsx-Table_S8-Supplementary_Table_8_VAF_change_between_pretreatment_rrDLBCL_and_post-treatment_biopsy
Caption: the overall accuracy of the adjusted model was 0.75 compared with the original classification (**Supplementary Table 1**)  Click here for additional data file
Genes (71): ANKRD11, ARID1A, ATR, BCL10, BCL7A, BCR, BRD4, BTG1, BTG2, CAD, CARD11, CCND3, CD58, CD79B, CDKN2A, CHEK2, CREBBP, CXCR4, DNMT3A, DTX1, DUSP2, EBF1, EGFR, EP300, EPHA5, ERBB4, ETV6, FAS, FGF14, FGFR2, FLT4, FOXP1, GNAS, GRIN2A, H1-2, H1-4, H2AC6, IRF4, LRP1B, MDM2, MEF2B, MIB1, MKI67, MYC, MYD88, NCOR2, NF1, NOTCH1, PASK, PAX5, PCLO, PDCD1, PIM1, PRDM1, PRKDC, RARA, RELN, RICTOR, RUNX1, SOCS1, SPEN, STAT3, TAF1, TBL1XR1, TGFBR2, TLL2, TNFAIP3, TP53, U2AF2, WIF1, ZNF217

Column: Table_1.xlsx-Table_S9-Supplementary_Table_9_Amplification_change_between_pre-treatment_rrDLBCL_and_post-treatment_biopsy
Caption: the overall accuracy of the adjusted model was 0.75 compared with the original classification (**Supplementary Table 1**)  Click here for additional data file
Genes (40): ACTB, AKT2, BCL2, BRSK1, BTG2, BTLA, CARD11, CD22, CD274, CD79A, CDK6, CDKN2C, CILK1, CKS1B, CUX1, DAXX, GNA12, GSK3B, H1-2, H1-3, H1-4, H2AC6, H2BC11, H2BC12, H3C2, JAK2, KDM4C, KMT2B, MALT1, MCL1, PDCD1LG2, PIK3CG, POU2F2, PPP2R1A, RAD21, RELN, SMAD2, TNFRSF11A, U2AF2, VHL

Column: Table_1.xlsx-Table_S10-Supplementary_Table_10_Deletion_change_between_pretreatment_rrDLBCL_and_post-treatment_biopsy
Caption: the overall accuracy of the adjusted model was 0.75 compared with the original classification (**Supplementary Table 1**)  Click here for additional data file
Genes (33): AKT1, ARID1A, AURKB, B2M, BCL10, BCL7A, CCN6, CD70, CDC50A, CDKN2A, CDKN2B, ECT2L, EPHA7, ESR1, FGFR3, FOXO3, FYN, GID4, HDAC1, IL20RA, JAK1, LRP1B, MAP2K4, MAP3K6, MAP3K7, NSD2, PRDM1, ROS1, SGK1, TNFAIP3, TNFRSF14, TP53, VAV1
